Paper: PMC4801344
Source: Rummagene, which extracts columns of genes from supplementary tables. Genes are given as human symbols even where the study used another organism, and not in the table's order.

Column: v1.xml-Table_1-Unique_humankinases
Genes (12): NME5, FAM20C, FAM20A, NME9, NME3, FAM20B, MLKL, ULK4, NME4, NME8, NME6, PAN3

Column: v1.xml-Table_1-Zebrafishkinase_match
Genes (12): CDK13, MARK1, POMK, GUCY2F, MAP3K12, PRKD3, PINK1, PIM1, JAK1, MINK1, STK36, CHUK

Column: v1.xml-Table_2-Humankinase_match
Genes (16): PIM1, PIM2, PAK4, PKD1, MAP3K9, TSSK4, TSSK2, NME8, PASK, TSSK1B, AURKB, HUNK, MARK1, TTBK2, PIM3, TSSK3

Column: v1.xml-Table_3-Humanpseudokinase
Genes (30): EPHB6, CAMKV, MLKL, ILK, PTK7, VRK3, KSR1, PSKH2, ULK4, PEAK1, RSKR, CASK, SCYL2, RPS6KC1, GUCY2D, NRBP1, GUCY2C, RPS6KL1, SCYL3, IRAK2, PXK, STK31, POMK, KSR2, EPHA10, GUCY2F, SCYL1, TBCK, NRBP2, PRAG1
